Source: Rummagene, which extracts columns of genes from supplementary tables. Genes are given as human symbols even where the study used another organism, and not in the table's order.

Genes (14): ADRA1D, AJAP1, COL2A1, COL6A2, EDN3, EPO, HS3ST2, MAGI2, POU4F3, PTGDR, SOX8, ST6GAL2, SYT9, ZNF614
Column: jgo-29-e17-s001.xls-jgo-29-e17-s001-Supplementary_Table_1_QMSP_primers_and_probes_in_this_study
Caption: and probes for QMSP were listed in our previous study [13] and summarized in **Supplementary Table 1**  Supplementary Table 1QMSP primers and probes in this study

Paper: PMC5709527
